Source: Rummagene, which extracts columns of genes from supplementary tables. Genes are given as human symbols even where the study used another organism, and not in the table's order.

Genes (8): CD19 MME CD7 CD33 FUT4 CD14 CD22 ANPEP
Column: amjcaserep-14-143.nxml--Marker
Caption: The bone marrow flow cytometry analysis and cellular morphology study report is listed in **Table 2**  Flow cytometry analysis results for the second bone marrow aspirationCD22CD7CD15CD33CD19CD3CD13CD10CD14HLA-DR

Paper: PMC3715333
